Gene lists read by software from the paper's tables and supplementary files (Rummagene). Names were converted to human gene symbols, whatever the organism studied; row order is not kept.

Genes (12): HLA-A, PSMB9, TAPBP, HLA-E, PSMB10, ERAP1, HLA-C, HLA-B, PSMB8, TAP1, B2M, TAP2
Column: biomolecules-13-01300.nxml--Gene
Caption: were components of the i20S and of the MHC class I antigen presentation machinery (**Table 1**)  Induction of i20S and components of the MHC class I antigen presentation machinery by treatment of A549 cells with IFNγPSMB8PSMB9PSMB10TAP1TAP2HLA-AHLA-BHLA-CHLA-EB2MTAPBPERAP1

Paper: PMC10527444
